Paper: PMC6282355
Gene lists read by software from the paper's tables and supplementary files (Rummagene). Names were converted to human gene symbols, whatever the organism studied; row order is not kept.

Column: 12864_2018_Article_5270.nxml--Unnamed_3
Caption: categorical matches to toxicological phenotypes provide putative connections to toxicological observations summarized in Table **2**  Summary of stressor phenotypes from McFarland et al. [1] putatively matched to corresponding differentially expressed transcripts. Explanation of matches are provided in the Discussion textE3LN3Hba1APOA1Mr1CD74NDUFS1ACADSATPAF1ANXA1ICOSBLNK
Genes (18): ANXA2, APOA1, APOA5, APOB, BCL2A1, CD3E, CD8A, CNDP2, CTSD, F9, GPI, GPX1, ICOS, LAT2, MED1, PKM, UCHL1, USP4

Column: 12864_2018_Article_5270.nxml--Gene
Genes (8): ACADS, ANXA1, APOA1, ATPAF1, BLNK, CD74, ICOS, NDUFS1
